Paper: PMC7728744
Source: Rummagene, which extracts columns of genes from supplementary tables. Genes are given as human symbols even where the study used another organism, and not in the table's order.

Column: 41598_2020_78866_MOESM1_ESM.xlsx-Table_1-Supplementary_Table_1_DEGs_between_response_groups_at_baseline_FC_1_2_and_p-value_0_05
Caption: Clustering and PCA of samples based on the top **1**  Supplementary Information
Genes (407): ABCF1, ABHD10, ABHD8, ACACA, ACP5, ACTN1, ADAM15, ADCY10, ADGRA2, ADPRM, AGO1, AIFM3, ANKRD53, AP2M1, AP3S2, ARMCX2, ARR3, ART1, ASB1, ATAD3C, ATF5, ATP6AP2, ATXN7L3, B3GNT9, BCKDHA, BCL2L12, BCL2L14, BCL2L2-PABPN1, BCORL1, BIRC5, BMERB1, BPI, BRD4, BRPF1, BUB1B, C16orf86, C1orf56, C20orf173, C20orf96, C2CD4B, C9orf152, C9orf72, CACNA2D4, CCNDBP1, CD1D, CDC20, CDK18, CDK2AP1, CDK5RAP3, CDT1, CEACAM21, CELA2A, CENPK, CEP85, CFAP263, CFAP96, CHIT1, CHPT1, CHRM3, CIAO2A, CIB2, CLDN24, CLDND1, CLMB, CMTM4, CNIH1, CNPPD1, COL9A2, COMMD3, CORT, COTL1, CPM, CPNE2, CREB3, CRIM1, CRYM, CTDSP2, CTNNAL1, CTNNBIP1, CYP2W1, DAGLB, DBP, DCAF13, DEFA1, DEFA1B, DMD, DNAI4, DNASE2, DNM1, DPY19L3, DRC10, DTNBP1, DUSP7, E2F2, E2F3, EDDM13, EFHC1, ELANE, EMX1, ENGASE, ENHO, ENO3, ENTPD8, EPHA1, EPHX3, EXOC3L1, EZH1, FAM114A1, FAM167B, FAM181A, FAM217B, FAM227A, FAM228B, FAM3C, FAM78A, FAM8A1, FBP1, FCGRT, FERMT3, FLNB, FLVCR1, FOXR1, FUCA2, FZD7, GAA, GAD1, GAS2L1, GCNT2, GGA1, GLB1, GNB2, GPR42, GPRC5D, GPX1, GRB2, GRHPR, GSE1, GSTA4, GSTP1, HAUS2, HCRT, HEATR6, HESX1, HHEX, HJURP, HLA-DOA, HMGXB3, HRH2, HROB, HSBP1L1, HSF2BP, IER5L, IFNAR2, IFT20, IGF2BP3, IGFBP7, IL10RA, IL40, IL6, IMPDH1, INCA1, ING2, INPPL1, IQCH, ITM2B, ITPRID2, JKAMP, KLF5, LASP1NB, LBR, LCN2, LDHC, LGR4, LIAT1, LIMK1, LIPC, LMO4, LRCH4, LRP3, LRRC19, LRRC8E, LRRK1, LSM6, LTB4R2, LYPLA2, MAPK8IP1, MAPKAPK3, MARK4, MARVELD3, MAST2, METRN, MIER2, MKI67, MMP2, MORN2, MPZ, MRFAP1, MRLN, MROH6, MRPL41, MSRA, MTARC1, MTFR1L, MTIF2, MYO7A, MYOT, NACC1, NANOS3, NANP, NASP, NCOA5, NCR3, NDST1, NDUFC2, NEIL3, NFKBIL1, NHERF2, NKX6-2, NLRP2, NOXA1, NPEPL1, NR2F6, NRGN, NRROS, NSUN7, NTSR1, NUPR2, NUSAP1, NXNL2, OR5C1, ORMDL1, OSBPL8, OSCAR, P2RY2, P4HA2, PACC1, PADI4, PAQR7, PBX3, PCBD1, PCSK4, PDLIM2, PFDN4, PGCKA1, PGS1, PHKG2, PHPT1, PIH1D2, PKN1, PLA2G4B, PLCB3, PLD2, PLD3, PLEKHF2, PLEKHG1, PLEKHH3, PLXNB1, PNKD, PNMT, PPAN, PPIE, PPM1F, PRKAB2, PRKD3, PRTG, PTDSS1, PTH1R, PTK2, PUS3, PYM1, RABEP2, RAC1, RAD51AP1, RBBP5, RBM23, RDH13, REPIN1, RFLNB, RGP1, RHBDD3, RHD, RHOBTB1, RNF135, RNF146, RNF166, RNF31, RNF40, RRP7A, RUNDC3A, RUSC2, S100A10, S100A13, S100P, SCG5, SCNM1, SCRN1, SDS, SELENOP, SEMA6C, SFTPB, SGSH, SH2B1, SH3BP1, SHFL, SHKBP1, SHPK, SIMC1, SKA1, SLC12A6, SLC16A5, SLC16A6, SLC17A5, SLC18A1, SLC22A1, SLC25A27, SLC25A29, SLC25A39, SLC27A1, SLC30A1, SLC38A9, SLC61A1, SLC66A1, SLC75A1, SLF1, SMARCA5, SMG9, SMIM24, SMN1, SNAI3, SNX12, SNX4, SOAT1, SORBS3, SP7, SPAG6, SPATA1, SPDEF, SPDYE3, SPINT1, SPRYD7, SSH3, STK10, STOX1, STUM, SULF2, SUOX, SYCE1L, SYNE3, SYNGR1, TARS2, TBC1D13, TCEAL9, TEC, TENT5A, TENT5B, THRA, TIE1, TLR6, TMCC1, TMEM147, TMEM167B, TMEM217, TMEM220, TMEM258, TMEM74B, TNFRSF17, TNFSF12-TNFSF13, TP53I3, TP53TG3D, TPGS2, TRAPPC14, TRAPPC5, TREML2, TRIM6, TRIM8, TRIOBP, TRPA1, TTK, TTLL13, TUBB, TUBGCP3, TWF2, UBE2M, UBTD1, UNC93B1, UPK3BL1, UTP11, VAMP7, VAT1, VSIG10, VSTM1, WASHC1, ZBED11, ZBTB34, ZBTB7B, ZDHHC7, ZFP57, ZNF182, ZNF34, ZNF440, ZNF474, ZNF491, ZNF594, ZNF627, ZNF629, ZNF704, ZNRD2

Column: 41598_2020_78866_MOESM1_ESM.xlsx-Table_1-Unnamed_1
Caption: Clustering and PCA of samples based on the top **1**  Supplementary Information
Genes (484): ABCG2, ABITRAM, ACP2, ACP5, ACVR1B, ADCY4, ADGRG6, AFDN, ALG13, ALS2, AMIGO3, AMN, AMOT, ANGPTL7, ANKRD17, AP1AR, APC2, APOL1, APOL4, APOL6, ARL8A, ARLN, ARMCX2, ART1, ASB1, ASH1L, ATAD3A, ATF5, ATXN7L1, ATXN7L3, B3GAT2, B4GALNT4, B4GALT1, BBS10, BCL2L14, BIRC5, BPGM, BPI, BPTF, BRMS1L, BRPF1, BRSK2, BTBD10, BTLA, C16orf95, C19orf18, C2CD4B, CADM1, CAPRIN2, CARD14, CARD19, CARMIL3, CASP8AP2, CATSPERE, CBFA2T2, CCDC106, CCDC122, CCDC134, CCDC138, CCDC17, CCDC51, CCDC90B, CDKN2D, CEP72, CFAP184, CFAP263, CFAP298, CFAP95, CFDP1, CHD5, CHGB, CHIC1, CHPT1, CIMAP1C, CKM, CLDN12, CLDN24, CLIC5, CLP1, COMMD1, CORT, COXFA4L2, CREB3, CRIM1, CTSA, CUL1, CUZD1, CWC27, CYP20A1, CYP21A2, DCAF13, DCLK2, DCST2, DEDD2, DENR, DHCR24, DNAH7, DNM1, DPM2, DRC7, DROSHA, DUSP19, EDDM13, EDN1, EEA1, EGLN3, EHF, EIF2S1, ELK1, EMC3, ENOPH1, EOLA1, EPB41L2, EPB41L4A, EPB41L5, EPHA1, EPHB2, EPHX3, ERCC6L2, ERI1, EVC, EXOC2, EXTL2, FAABTP, FAAH2, FAM167B, FAM47E, FAM81A, FANCE, FANCG, FASTKD3, FBXO16, FBXO2, FBXO22, FDXACB1, FIZ1, FKBP7, FLRT1, FMN1, FMNL2, FMNL3, FOXA1, FRYL, FSIP2, FXYD2, FXYD6, FZD7, GALNT11, GALNT8, GATAD2A, GATD1, GBP1, GBP4, GCH1, GIMAP1, GJA4, GNMT, GOLGA3, GOT1, GPR143, GPRC5D, GPSM1, GPX1, GRAP, GRAPL, GRIK1, GSDMB, GSTA4, GTF2A1, GTF2H5, GUCY1A1, GZF1, HACE1, HAUS2, HEG1, HERPUD1, HRH1, HRH2, HSF5, HTATSF1, HTRA1, ID1, IER5L, IFT20, IHO1, IL26, ING1, ING2, INO80C, INTS6L, IQSEC3, ITPR2, JHY, JMJD7-PLA2G4B, JPT2, JRKL, KCNC1, KCNG1, KCNN1, KCTD1, KCTD21, KGD4, KIAA0753, KLHDC4, KLHL21, KLHL27, KLHL6, KMT5A, KNOP1, KTN1, LCAT, LEO1, LHX4, LIAS, LIAT1, LIN54, LMNB2, LNX1, LONRF3, LRCH1, LRP11, LSM12, MACF1, MAD2L1BP, MAGED2, MAMLD1, MAN1C1, MAN2A2, MAP1B, MARVELD3, MBOAT7, MCM4, MDGA1, MED27, METTL2B, MIA, MICB, MID1IP1, MIDN, MIS18A, MKNK2, MKRN1, MKX, MLLT3, MOB2, MORN1, MRLN, MRPL33, MT1E, MT1X, MTARC1, MTHFR, MTMR8, MVD, MVK, MYADM, MYOM2, MYOZ3, MZT1, NAA60, NBPF1, NBPF19, NCOA5, NDUFS8, NEB, NEIL3, NFATC4, NFKBID, NHEJ1, NMRK1, NOMO1, NOMO3, NPIPA2, NPIPA3, NPIPA9, NPIPB11, NPIPB12, NPIPB13, NPIPB2, NPIPB3, NPIPB5, NPIPB6, NPIPB9, NPR2, NQO1, NR4A1, NRL, NSUN7, NUCLEOLIN, NUP188, NUP35, OLFML2B, OR1K1, OR2A42, OSBPL8, P2RY2, PANK1, PARP3, PARPBP, PARS2, PCNT, PDIA2, PERM1, PGLYRP1, PGRMC1, PHTF2, PI4K2A, PIGW, PIK3R3, PLEKHD1, PLEKHH3, PLEKHM1, PLPP1, PLXNA1, PMS1, PNKD, POF1B, POLE, POLI, POLR1A, POLR2I, PPP1R17, PPP2R3B, PPP3R1, PRAME, PRICKLE4, PRKCI, PRKD3, PRORP, PRPF18, PRPF40B, PRSS50, PRSS53, PRTG, PRXL2B, PSD3, PTH1R, PTK2, PTPDC1, PTRH1, PXMP2, PXN, PYM1, RABEP2, RAD51AP1, RASA1, RBM6, RFLNA, RFTN1, RFTN2, RGS5, RHOD, RHOG, RIC8B, RIMKLB, RNF121, RNF14, RNF213, RNF8, RSPH10B2, RSPH14, RSRC1, S100P, SAMD4A, SAMD9, SCAMP1, SCN3B, SCNM1, SDAD1, SEMA3A, SEPTIN3, SERTAD2, SFTPB, SGSH, SIMC1, SLC17A3, SLC17A5, SLC22A13, SLC25A29, SLC25A32, SLC26A1, SLC30A1, SLC35B1, SLC39A5, SLC44A3, SLC44A5, SLC45A4, SLC5A10, SLC61A1, SLC6A13, SLC6A9, SLF1, SMARCA5, SMG9, SNORC, SOS1, SPDEF, SPMIP2, SPNS1, SPRY4, SSBP3, ST6GALNAC3, STARD5, STAT1, STOML2, SYCE1L, SYN3, SYT2, TACR2, TAF3, TANC1, TASP1, TBC1D8B, TCFL5, TEC, TEX48, TIE1, TK1, TMED1, TMEM117, TMEM163, TMEM167B, TMEM182, TMEM200B, TMEM258, TNRC6C, TP53I3, TRANK1, TRAPPC5, TSKS, TSPYL6, TSTD1, TTC27, TTC39B, TTLL2, TVP23A, TZMP1, UBALD2, UBAP2, UBE2M, UBR7, ULK4, USF1, USP34, VPS53, VPS72, VSTM1, VWA1, WASHC2A, WNT11, WNT5B, YOD1, ZBTB42, ZC3H7B, ZC3H8, ZCCHC14, ZDHHC1, ZFAND2A, ZFP28, ZFP92, ZMAT3, ZNF132, ZNF276, ZNF283, ZNF285, ZNF300, ZNF33B, ZNF362, ZNF415, ZNF429, ZNF470, ZNF471, ZNF487, ZNF491, ZNF577, ZNF579, ZNF627, ZNF628, ZNF665, ZNF670, ZNF674, ZNF681, ZNRD2, ZSCAN5A

Column: 41598_2020_78866_MOESM1_ESM.xlsx-Table_1-Unnamed_2
Caption: Clustering and PCA of samples based on the top **1**  Supplementary Information
Genes (414): ABRACL, ABTB2, ACAP2, ACD, ACY1, ADA, ADAM17, ADGRA3, ADGRB2, ADIPOR2, AEBP1, AGO1, AHNAK, ANKDD1A, ANTXR2, AP3S1, APIP, APLP1, ARF4, ARFGAP3, ARHGAP21, ARHGAP27, ARMCX2, ARNT, ARRB1, ATP13A2, ATP6V0A1, AVPR2, B3GNT5, BACH1, BATF3, BCAP29, BCAS3, BCORL1, BEST4, BEX5, BID, BRAT1, C11orf52, C12orf56, C15orf40, C16orf86, C19orf18, C19orf44, C19orf73, C1QC, C1orf74, C5AR2, C8orf76, C9orf72, CALHM6, CAPN2, CASP8, CCDC18, CCDC81, CCL4, CCR1, CCT4, CD248, CD300A, CD58, CDC42BPA, CDC42EP1, CDHR2, CDK2AP1, CDK3, CELF4, CENPS-CORT, CENPV, CETP, CHD9, CIB2, CINP, CLCN1, CLCN7, CLDN12, CLEC10A, CLEC1A, CLEC3B, CLPP, CMSS1, CMTM2, CMTM6, CNIH3, CNN3, CORO1C, CRACR2B, CRIM1, CRTAP, CTIF, CYBRD1, CYP17A1, CYRIB, DAGLA, DCHS1, DDO, DEAF1, DHCR7, DIAPH1, DNAJB2, DND1, DPP3, DRAM1, DRC10, DSCAML1, DUSP6, DUSP7, DYNLRB1, EDEM2, EGR1, EGR3, EIF1AX, EIF4G3, ESD, ESYT3, ETNK2, EXTL3, FAAP24, FAM149A, FAM171A1, FAM3D, FAM53B, FANCL, FARP2, FBLN5, FBN2, FBXO6, FHAD1, FHIP1A, FLT1, FNDC4, FOXRED2, FRMD4A, FUCA1, GALNS, GALNT8, GAS2L3, GFOD1, GFRA2, GPAM, GRIA3, GRIN2C, GRK6, GSE1, GSTM1, GUSB, H2AC8, H3-7, H4C5, HACD4, HELQ, HIC1, HILPDA, HLA-DMA, HLA-DMB, HLA-DPA1, HLA-DRA, HLA-DRB5, HMOX1, HOMER1, HPRT1, HSBP1, HSD17B3, IFT81, IKBKG, IL17RE, INPP1, INSL3, INSYN2B, IRAG1, ITGA9, ITGAE, ITM2B, ITPRIPL2, JUP, KANK1, KANSL1, KCNK7, KCNN4, KDF1, KIF1C, KLKB1, KMT5B, KRABD1, KREMEN1, KRT18, KRT5, LACTB, LAMP1, LDHD, LFNG, LHFPL2, LIMK1, LIN54, LIPT2, LPCAT2, LRRC17, LYNX1, MAN1A1, MAOA, MAP3K1, MAP3K21, MAPK1IP1L, MARCKS, MARK2, MDGA1, MED13L, MFN1, MIA, MLEC, MPG, MT-ATP6, MT-ATP8, MT-CO2, MT-CYB, MT-ND3, MT-ND4, MT-ND4L, MT-ND5, MTMR14, MUC1, MYO1G, NACC1, NANP, NBAS, NBN, NBPF14, NFATC2IP, NOB1, NOMO1, NOMO2, NOMO3, NOTCH2NLA, NPC2, NPEPL1, NR4A1, NRROS, NSUN4, NUDT3, NUP93, NUTF2, NXF1, NXN, OPHN1, OXT, P2RX4, PACSIN2, PAPLN, PAWR, PCBP3, PCNX4, PDE4D, PDIA4, PDIA6, PDK4, PDLIM5, PELI3, PEPD, PFKFB4, PHPT1, PHYHD1, PICALM, PIK3R2, PIK3R3, PLA2G15, PLA2G4C, PLAAT3, PLCB3, PLEKHO1, PLIN5, PNRC1, POLD3, PPL, PPM1L, PPM1N, PPP4R4, PRADC1, PRAF2, PRELID1, PROX1, PSEN1, PSME1, PSME2, PTAFR, PTGER2, PTPN12, PTPRJ, PTPRN, PYURF, QSER1, RAB11B, RAB26, RAB35, RBM44, RBM47, RBPJ, RCN1, RDM1, REC114, RENBP, RFK, RHBDL3, RHOA, RNASET2, RND1, RNF141, RNF187, RNLS, ROM1, RP2, RPL11, RPL27, RPS26, RUMY2, RXRA, SAG, SCAND3, SCNN1D, SDC3, SECTM1, SELENOH, SELENOP, SGK3, SH3BP1, SH3YL1, SIPA1L1, SIRPB1, SIRT5, SKA3, SLC12A6, SLC16A5, SLC29A1, SLC2A8, SLC38A9, SLC44A4, SLC45A3, SLC47A1, SLC6A4, SLCO3A1, SLIRP, SNAPC2, SNX2, SNX29, SNX30, SNX8, SPG21, SPIN4, SPOPL, SPPL2A, SPRED1, SQOR, SRGAP2C, SRPK3, STAG3, STAM2, STAT1, STT3B, STX11, SYNE3, SYNGAP1, SYNGR3, SYP, TADA3, TBC1D1, TCN2, TET3, TGFBR1, THG1L, TICAM2, TJP2, TKFC, TLN1, TLR1, TLR6, TMIGD2, TNFSF12-TNFSF13, TNS2, TPCN2, TREM2, TRIM11, TSHB, TSHZ3, TULP2, UBE2L6, UFSP1, URM1, USP37, UTS2, VOPP1, VSIG4, WARS1, WASF2, WASHC2A, WASHC2C, WASHC5, WDFY2, WWP2, XRRA1, ZBTB46, ZDHHC7, ZEB2, ZFAT, ZFP2, ZGPAT, ZMYND15, ZNF181, ZNF471, ZNF516, ZNF562, ZNF592, ZNF69, ZNF697, ZNF704, ZSCAN10

Column: 41598_2020_78866_MOESM1_ESM.xlsx-Table_2-Unnamed_1
Caption: Clustering and PCA of samples based on the top **1**  Supplementary Information
Genes (25): ACP5, ARMCX2, BCL2L14, BPI, CRIM1, EDDM13, GPX1, HRH2, IER5L, MTARC1, NEIL3, NSUN7, P2RY2, PNKD, PTK2, RAD51AP1, S100P, SFTPB, SLC25A29, SLC30A1, SYCE1L, TP53I3, TRAPPC5, VSTM1, ZNF491

Column: 41598_2020_78866_MOESM1_ESM.xlsx-Table_3-Supplementary_Table_3_DEGs_obtained_by_constructing_network_of_seed_DEGs_Supplemental_Table_1
Caption: Clustering and PCA of samples based on the top **1**  Supplementary Information
Genes (117): AEBP1, ARHGEF10L, ARMCX2, ARNT, CASP8, CCR1, CD33, CD74, CD86, CDH1, CDK3, CFP, CPT1A, CRIM1, CSF2RB, CSF3R, CTNNA1, CTSS, CYBB, DAB2, EGR1, EGR3, FCGR1A, FCGR3A, FES, FGFR1, FGL2, FGR, FLT1, FOSB, GAB1, GBP1, GRK6, HBEGF, HES1, HLA-DRA, HLA-DRB5, HSP90AA1, HSPH1, IFNGR2, IGFBP7, IKBKG, IL21R, IRF5, IRF8, ISG20, ITGB2, JUN, KLKB1, LAMB2, LILRB1, LMO2, LYN, MAP3K1, MDGA1, MET, MIA, MT-ND4, MT-ND4L, MUC1, NBN, NCF1, NOMO1, NOMO2, NR4A1, NR4A3, NRIP1, PAPLN, PAWR, PECAM1, PIK3CG, PIK3R3, PLAGL1, PLSCR1, PMAIP1, PPFIA4, PRKCD, PSME2, PTAFR, PTGS2, PTPN12, PTPN18, PTPRJ, RUSC2, RXRA, S100A4, SASH1, SCO2, SDC2, SECTM1, SERPING1, SNAI1, SNX2, SPI1, SRC, STAM2, STAT1, SYK, TADA3, TBK1, TFEC, TGFBR1, TGM2, THBS1, TLN1, TLR1, TLR2, TNFAIP3, TNFSF13B, TNS2, TNS3, TYMP, UBE2L6, VASP, VAV2, WARS1, ZMIZ1

Column: 41598_2020_78866_MOESM1_ESM.xlsx-Table_3-Unnamed_2
Caption: Clustering and PCA of samples based on the top **1**  Supplementary Information
Genes (157): ACP5, ACTN1, ACVR1B, ADAM15, AOAH, AP2M1, ARHGEF11, ARMCX2, ASAH1, ATP6V0A1, BCL2L14, BIRC5, BPI, BRD4, BTK, BUB1B, C5AR1, CARD9, CCNDBP1, CD300LF, CD33, CD36, CD8A, CD8B, CDA, CDC20, CDH1, CFP, CHRM3, CISH, COL1A1, CRIM1, CSF3R, CSTA, CXCL10, DMD, DNM1, DOK1, ELANE, ELF3, EPHA1, EPHB2, EREG, F13A1, FBP1, FCGR2A, FCGR2B, FCN1, FERMT3, FGR, FLNB, FOS, FZD2, FZD7, GLB1, GP6, GPX1, GRB2, GZMB, H2AX, HBEGF, HES1, HHEX, HJURP, HLA-DOA, HLA-DRA, HLA-G, HLX, HRH2, HSPA1A, IGFBP7, INPPL1, ITGB2, ITGB8, KRT1, LAT2, LCN2, LILRA2, LILRB1, LIMK1, LIN7A, LRP1, LRRK1, LTB4R2, LYZ, MAPK8IP1, MARK4, MEF2C, MKI67, MNDA, MPZL1, MTARC1, MYO1E, MYO7A, NASP, NCF2, NECTIN3, NEIL3, NFE2, NLRP2, NME8, NSUN7, NUSAP1, OSCAR, P2RY2, PADI4, PDGFA, PDK4, PECAM1, PKN1, PLD2, PLSCR1, PNKD, PRICKLE3, PSAP, PTAFR, PTH1R, PTK2, RAC1, RAD51AP1, RNASE2, RNASE6, S100A10, S100A11, S100A12, S100A13, S100A8, S100A9, S100P, S100Z, SCO2, SELENOP, SERPINB2, SFTPB, SH2B1, SH3BP1, SKA3, SLC25A29, SLC30A1, SORBS3, SPINT1, SYCE1L, SYK, TEC, TIE1, TP53I3, TRAPPC1, TRAPPC5, TREM1, TSPO, TTK, TUBGCP3, TYROBP, VAT1, VSIG4, VSTM1, ZNF491

Column: 41598_2020_78866_MOESM1_ESM.xlsx-Table_6-Supplementary_Table_6_IL-17i_genes_158_matrix_view_showing_members_of_enriched_pathways_in_DEGs_between_reponse_groups_to_IL-17Ai_at_baseline
Caption: Clustering and PCA of samples based on the top **1**  Supplementary Information
Genes (118): ACP5, ACTN1, ACVR1B, ADAM15, AP2M1, ARHGEF11, ASAH1, ATP6V0A1, BCL2L14, BIRC5, BPI, BTK, BUB1B, C5AR1, CARD9, CD300LF, CD33, CD36, CD8A, CD8B, CDA, CDC20, CDH1, CFP, CHRM3, CISH, COL1A1, CRIM1, CSF3R, CXCL10, DMD, DNM1, DOK1, ELANE, ELF3, EPHA1, EPHB2, EREG, F13A1, FCGR2A, FCGR2B, FCN1, FERMT3, FGR, FLNB, FOS, FZD2, FZD7, GLB1, GP6, GPX1, GRB2, GZMB, H2AX, HBEGF, HES1, HHEX, HLA-DOA, HLA-DRA, HLA-G, HLX, HSPA1A, IGFBP7, INPPL1, ITGB2, ITGB8, KRT1, LAT2, LCN2, LILRA2, LILRB1, LIMK1, LRP1, LYZ, MAPK8IP1, MEF2C, MNDA, MPZL1, NCF2, NECTIN3, NEIL3, NFE2, NLRP2, NUSAP1, OSCAR, P2RY2, PDGFA, PECAM1, PKN1, PLD2, PLSCR1, PSAP, PTAFR, PTH1R, PTK2, RAC1, RNASE2, RNASE6, S100A10, S100A11, S100A12, S100A8, S100A9, S100P, SELENOP, SERPINB2, SH2B1, SPINT1, SYK, TEC, TIE1, TP53I3, TRAPPC1, TREM1, TSPO, TYROBP, VAT1, VSIG4

Column: 41598_2020_78866_MOESM1_ESM.xlsx-Table_8-Supplementary_Table_8_TNFi_genes_118_matrix_view_showing_members_of_enriched_pathways_in_DEGs_between_reponse_groups_to_TNFi_at_baseline
Caption: Clustering and PCA of samples based on the top **1**  Supplementary Information
Genes (106): ARHGEF10L, ARNT, CASP8, CCR1, CD33, CD74, CD86, CDH1, CDK3, CFP, CPT1A, CRIM1, CSF2RB, CSF3R, CTNNA1, CTSS, CYBB, DAB2, EGR1, EGR3, FCGR1A, FCGR3A, FES, FGFR1, FGL2, FGR, FLT1, FOSB, GAB1, GBP1, GRK6, HBEGF, HES1, HLA-DRA, HLA-DRB5, HSP90AA1, HSPH1, IFNGR2, IGFBP7, IKBKG, IL21R, IRF5, IRF8, ISG20, ITGB2, JUN, KLKB1, LAMB2, LILRB1, LMO2, LYN, MAP3K1, MET, MIA, MT-ND4, MT-ND4L, MUC1, NBN, NCF1, NR4A1, NR4A3, NRIP1, PAWR, PECAM1, PIK3CG, PIK3R3, PLAGL1, PLSCR1, PMAIP1, PRKCD, PSME2, PTAFR, PTGS2, PTPN12, PTPN18, PTPRJ, RXRA, S100A4, SCO2, SDC2, SERPING1, SNAI1, SNX2, SPI1, SRC, STAM2, STAT1, SYK, TADA3, TBK1, TFEC, TGFBR1, TGM2, THBS1, TLN1, TLR1, TLR2, TNFAIP3, TNFSF13B, TNS2, TNS3, TYMP, UBE2L6, VASP, VAV2, ZMIZ1
